Paper: PMC11300289
Gene lists read by software from the paper's tables and supplementary files (Rummagene). Names were converted to human gene symbols, whatever the organism studied; row order is not kept.

Column: fgene-15-1399604.nxml-TABLE_2-Gene
Genes (9): IRGQ, CLDN24, SPRTN, CIMIP6, PTPN11, CLDN3, MRPS35, H2AC25, MOB2

Column: Table1.DOCX-2-Gene
Genes (8): IGFLR1, TCF3, RBMS2, RNF38, RFX2, KMT2B, NTRK3, BLOC1S2
